Paper: PMC8836796
Source: Rummagene, which extracts columns of genes from supplementary tables. Genes are given as human symbols even where the study used another organism, and not in the table's order.

Column: materials-15-00828.nxml--No
Caption: as L increased, the hysteresis loop area and thus the dissipated energy gradually increased (**Table 6**)  Cumulative dissipated energies of the EDCWsF6F7F8F9F10
Genes (10): F3, F8, ATP5PF, F12, F11, F9, F10, F2, F7, F5

Column: materials-15-00828.nxml--Frame_ID
Caption: as L increased, the hysteresis loop area and thus the dissipated energy gradually increased (**Table 6**)  Cumulative dissipated energies of the EDCWsF6F7F8F9F10
Genes (5): F9, F7, F8, F10, ATP5PF
